Paper: PMC5772688
Source: Rummagene, which extracts columns of genes from supplementary tables. Genes are given as human symbols even where the study used another organism, and not in the table's order.

Column: 12917_2018_Article_1342.nxml--Target
Caption: known to be strongly expressed in OE-MSCs [14, 34] and neural proteins GFAP and MAP**2**  Antibodies used for immunochemistry & flow cytometryNestinTenomodulinScleraxisGFAPMAP2CD34CD44CD73Rabbit IgG
Genes (5): CD34, CD44, GFAP, MAP2, NT5E
